Gene lists read by software from the paper's tables and supplementary files (Rummagene). Names were converted to human gene symbols, whatever the organism studied; row order is not kept.

Genes (6): CD82, CRYBG1, DENND2B, MMP11, SDCBP, ST7
Column: mmc2.xlsx-Contents-Unnamed_1

Genes (18): ACTC1, BAG3, DES, DSP, FLNC, LMNA, MYBPC3, MYH7, MYL2, MYL3, PLN, RBM20, SCN5A, TNNC1, TNNI3, TNNT2, TPM1, TTN
Column: mmc2.xlsx-ST7-Table_S7_Number_of_known_and_predicted_rare_pathogenic_variants_within_each_HCM_and_DCM_gene_Note_that_some_carriers_have_multiple_rare_pathogenic_variants; mmc2.xlsx-ST8-Unnamed_2

Paper: PMC12278620
